Source: Rummagene, which extracts columns of genes from supplementary tables. Genes are given as human symbols even where the study used another organism, and not in the table's order.

Genes (44): ANGEL2, ANKRD13B, CBFB, CDH23, CDS1, CXXC5, CYP11A1, DGCR6L, DNAJC1, EPC1, ERGIC3, FBXO33, GARNL3, GATA2, GLIPR2, GNAZ, GPRC5A, IMMT, IMP4, LAS1L, MAD2L1BP, MED22, MGA, NOLC1, PEDS1, PELI3, PEX6, PHF21B, PITRM1, PTGFR, QDPR, RDH10, RNF114, RPS16, SNAPC5, SRGAP3, ST13, SUDS3, TPGS1, TRAPPC9, TSPAN18, TWNK, WNT3, ZFP36
Column: thnov15p9091s1.pdf-61-ENSG00000185561

Genes (42): ADD1, ARVCF, B4GALT5, CBX6, CDC27, CEP192, CEP250, CLNS1A, COTL1, CPE, CYTH2, DNAJC7, EPS8, GLYCTK, GPR146, IBA57, LAMP3, LGR5, MAPKBP1, MEIS3, MIEF1, NDUFA9, NT5C3B, PRKRIP1, RNF40, S100A10, SAFB, SDF4, SH3GL2, SLC10A3, SNX30, SQLE, SRD5A3, TAB1, TBX2, TLK1, TMEM132B, TTC31, UPF3B, WWTR1, ZNF414, ZNF689
Column: thnov15p9091s1.pdf-62-ENSG00000140983

Genes (44): AAK1, AHCYL2, AHSA1, ANO10, APMAP, ARMC7, BRMS1, CABLES2, CNOT1, COL15A1, CPPED1, DBNDD1, DENND2C, EHD4, EXOC7, GDF15, HGS, HYDIN, IL11RA, KCNMB4, MAN2B1, MRPL4, MTA1, MYBL2, NOL11, PAIP2B, PHB1, PIGG, PIGM, PROX1, RAD51AP1, RASA4, RBM14, RNF146, SCUBE1, SIX5, SLC12A8, SMARCAD1, SYNGR2, TADA3, USP22, VARS2, VPS37C, ZNF784
Column: thnov15p9091s1.pdf-63-ENSG00000109016

Genes (43): AOC1, APC, ARMH1, ATXN7L2, BUD23, CA5B, CALD1, CAMK2N1, CAPZA1, CDC42BPA, COL4A3, CREB3, CTNNA1, CYB5R1, IRX3, KHDC4, KYAT1, LHX4, LOX, MRPL35, MYBL1, NDUFS8, NMRAL1, NPHS1, NRSN2, NUAK1, PDHB, PUS7, RBM24, RFXANK, RNASEL, RNF39, RPS15A, SDR16C5, SF3B4, SKA1, STK4, TAS1R3, TUBA1A, VAT1, VPS28, WWC2, ZNF714
Column: thnov15p9091s1.pdf-64-ENSG00000163743

Genes (50): AGPAT4, ANKRD13A, AP5Z1, ATP6V0D1, BRF1, CD40, CHMP3, COL4A6, COMMD7, DARS1, DISP1, DNAAF3, EML2, ENSA, ENTPD4, FAM168B, FYCO1, GMDS, GRAMD1C, HTRA2, ING4, KBTBD4, KLHL24, LSM5, MAP3K9, NCAPH2, NFKB1, NINJ2, NUDT1, PCBP4, PDLIM2, PHF14, PRKCH, RCE1, REPS1, RHBDD3, RPS20, SH3BP5L, SLC9A3, SMG5, SOX18, SPCS3, SRA1, SRPRA, TESC, THEM6, TLNRD1, TMEM170B, TMEM38A, VPS25
Column: thnov15p9091s1.pdf-65-ENSG00000100577

Genes (46): ABLIM2, ADAMTS15, BAG6, CCDC88C, CDH2, CEP126, CHD2, CIAO3, CNOT3, CRACD, CTU2, DNHD1, DRC4, ELOVL4, EMC9, FAF2, FAM133A, FAM216A, FDFT1, FNDC3A, HDAC9, HDDC2, JCAD, KMT5A, LSM14A, MIF4GD, NDUFS4, NELL2, NET1, PKD1L2, PTX3, RAB40C, RAB6B, RGS16, RNF130, ROMO1, RPP25L, SKA3, SLC25A30, SRI, TAF9, TIPE3, TMTC1, TSC2, ZFAND2B, ZFHX2
Column: thnov15p9091s1.pdf-66-ENSG00000096968

Genes (49): ADAMTS2, BPTF, CA2, CARNS1, CDK5R2, CR2, CREB3L4, DGCR8, DUSP22, EBF2, EIF2AK3, EXOSC2, FBXO7, GALNT2, GJB3, GPR155, GPS1, HAUS8, HDAC6, IFRD1, IL4R, INSYN1, KIAA1217, MIS18A, MLYCD, NANP, NCDN, NCOA2, PARP2, POGK, POU6F1, PPP5C, RIMS4, SCN4A, SEMA5B, SFXN4, SLC16A5, SYNJ2BP, TBC1D12, THRA, TIGD5, TMEM229B, TRAP1, TTYH3, UQCRC1, USP10, WARS2, ZNF697, ZNF785
Column: thnov15p9091s1.pdf-67-ENSG00000181773

Genes (44): ACTC1, ATP13A2, BACE1, BCAS2, BEX4, C3, CAPG, COA6, CYP39A1, DGAT1, DPF1, DYNLRB1, FASTKD4, FYTTD1, GABPB1, GALNT1, GATM, ILDR2, KANK4, MKS1, MSI2, NEXMIF, NFXL1, OPA3, PID1, PLPP5, PNMA1, PPP1R11, PSRC1, PTPN3, RAB3B, RASL11A, RNF125, SLC1A3, SNTA1, SUCLG2, TCTN3, TENM3, TIMM10, TMEM255A, TRAF2, TSPAN3, UTP14A, ZFC3H1
Column: thnov15p9091s1.pdf-68-ENSG00000224660

Genes (52): ABCA5, ATF3, ATG2B, BOK, CALHM3, CHKA, DDX21, DUS2, EAF2, EEF2K, EFR3A, ELF3, ESYT1, EXOSC7, FASTK, FBXO45, FBXO5, FCHSD2, FTSJ3, FUNDC2, GHR, GINS3, KLF17, KRI1, LCN2, LRP12, LYAR, MAFB, MARCKS, MED19, MPI, OSMR, P3H4, PHETA1, PLCG2, PSMD8, PUSL1, RALY, RASSF7, RBM39, SCD5, SETD2, SLF2, SNX19, STOML1, TADA2A, USP16, WNT8B, XPO7, ZMPSTE24, ZNF641, ZNF644
Column: thnov15p9091s1.pdf-69-ENSG00000154803

Genes (51): ADGRE2, ADGRV1, AKAP6, ANAPC1, ANAPC7, B4GALT6, BBC3, C9orf72, CELSR2, DHTKD1, ELAC2, ETHE1, FAAH2, FAM8A1, GATA3, GGT1, GJB5, GTF3C3, KDM4C, LRRC75A, MAT1A, METTL16, MYB, NBPF15, NUP98, PDZD2, POC1A, PRPF38A, PRPF4, RAB11FIP5, RANBP10, RBBP4, RNASE1, RPAP1, RPL28, RPS6KC1, SCAPER, SCARB1, SFXN5, SH3GLB2, SLC16A3, STEAP1, STXBP6, TMEM129, TNFAIP2, TNFSF10, TUBGCP3, UBE2D3, XPNPEP1, ZFAND4, ZFP90
Column: thnov15p9091s1.pdf-70-ENSG00000099625

Genes (45): ABCC9, AP4M1, APOL3, ARID3A, BBS4, CCNI, CDKN1B, CYRIA, DMRTA2, DUSP11, EME1, FAM131A, GPR63, H2AJ, HPS4, INHBB, INPP1, KCTD17, KLF15, KRT86, MDK, MED29, MOV10L1, NIPSNAP2, NQO1, NUDC, NUP37, POLD2, POLR3B, PSMD4, RAB9B, RUVBL1, SLC38A7, SLTM, STRIP1, TAP1, TENT5A, TFPI, THYN1, TNFSF14, UQCC5, WDR81, ZBTB10, ZCCHC8, ZNF846
Column: thnov15p9091s1.pdf-71-ENSG00000168264

Genes (42): AKR7A2, ATP7A, ATP7B, BCAN, CHST3, CHSY3, CTSF, CYBA, DNAJC2, DYNC1LI1, EHMT1, EIF1, FLAD1, HNRNPA1L3, HOXA1, HSD3B1, IMPDH1, INSYN2B, JOSD1, KCNQ1, KLHDC10, LGR6, LSM2, MLPH, NDRG2, NTMT1, OTUD1, PFDN1, RUVBL2, SH2D5, SLAIN1, SOBP, TAF4, TFAM, TMEM74, TMSB15A, TUSC3, UBE2D2, UGGT1, WWP1, ZBTB45, ZFYVE26
Column: thnov15p9091s1.pdf-72-ENSG00000085840

Genes (45): ANAPC16, ANGEL1, ARID5A, ASPA, BACH2, BAP1, BTAF1, CARD19, CKS2, CRYBG2, DCAF15, DNAJC30, DPH7, EEF2, ESAM, GMIP, HNMT, IL21R, KCNJ2, KCTD1, METTL1, MRNIP, MRTFA, NPFFR2, OSGIN2, PAPPA, PRPH, RBM26, RTCB, RTF2, SEL1L, SENP1, SGSH, SLC30A3, SLC4A11, SNED1, SNX8, SOX12, SPTBN5, SRP14, TBC1D10C, TMEM216, TOMM34, TSPAN11, ZNF704
Column: thnov15p9091s1.pdf-73-ENSG00000143653

Genes (48): ADSS2, ALS2, ANGPT1, ATP5F1E, CAMK2D, CARD8, CD82, CELSR3, DHRS4, EMC1, EVI5, FAM120A, FAM229B, FDXR, FLRT3, GKAP1, GLOD4, GRAMD2B, GRK5, GXYLT2, HYLS1, IGSF22, LMO2, LOC102724428, LOXL3, MAPK4, MEF2A, MRPL2, NFKBIE, PGAP3, PIM3, PPP2R5B, RABGGTA, RHBDF2, RNF168, RNF26, ROBO1, SLAIN2, SLC12A6, SPOCD1, TLCD3B, TMEM223, TRIR, TXNDC9, UTP6, VAMP8, ZEB2, ZNF24
Column: thnov15p9091s1.pdf-74-ENSG00000129219

Genes (43): ACD, ADSS1, ANAPC2, APIP, BRCA1, C1GALT1, CCND3, CD2BP2, CLPB, CS, ELOVL5, ERI3, FBXO27, GOLM2, IL31RA, KDM5C, LARS1, LHFPL6, MAP3K13, MINDY3, MVB12B, NUP62, OGFOD1, P2RX5, PLCL1, PLGRKT, PSME2, PTPRE, PYCR2, RELA, ROPN1B, SACK1B, SENP3, SERPINE2, SPRYD4, TCF19, TPBGL, TRNAU1AP, TUFM, U2SURP, VKORC1L1, ZDHHC14, ZNF384
Column: thnov15p9091s1.pdf-75-ENSG00000124766

Genes (45): ACTN1, ADM, ANTKMT, ARHGEF28, BDKRB1, CCDC71, CDC23, CEP85L, CPAMD8, DNM2, DNMBP, DNTTIP1, EIF1AX, EIF5AL1, FZD7, GALNT3, GAS2L3, GNL3, GPC4, IPO5, LMBR1, MED1, MEGF6, MICOS13, MRM2, NIT2, NRAS, NRM, OSBPL10, PAK2, PITPNM3, PRMT7, PUM2, RNPEP, SEPTIN10, SLC43A1, TANC1, TLR5, TMEM135, TMEM203, TNFRSF19, WBP11, ZBTB8B, ZFAND5, ZSCAN30
Column: thnov15p9091s1.pdf-76-ENSG00000138674

Genes (47): ABCD3, AP1S1, ARHGAP32, ARPC4, BMAL2, BRD4, C4A, CACUL1, CCL5, CINP, COQ4, CORO2B, CREB3L2, DDX59, DLX4, ELP3, FLNC, FOXL1, GID8, GLIS2, GYS1, HAGHL, HS2ST1, KDM1A, MANBA, METTL13, MFN1, MIIP, NAT16, NBN, NDUFAF6, NIN, P3H1, PSMD7, RNASET2, SH3GL1, SNUPN, SPC24, STK32C, SYT11, TMEM41B, TP53BP1, USP53, VSIG2, ZC3H18, ZMIZ1, ZNF778
Column: thnov15p9091s1.pdf-77-ENSG00000130706

Genes (44): ACOT13, ASIC3, ATP5PB, CA13, CALCOCO2, CDR2, CHERP, CIAPIN1, CKAP2, CSNK1D, DBN1, DCTN1, DIS3L, ERF, ERGIC1, ETV3, FAM111A, FMNL1, FMNL2, HEATR1, HID1, HOXA11, HRAS, IAH1, IDH3G, ISOC1, JTB, NLRC5, NTHL1, NUP205, PARVB, PDCD6, RILP, SDHA, SDHC, SFPQ, SIK2, SLC26A6, TKT, TTC7A, UBXN6, VPS16, WAC, WIPF2
Column: thnov15p9091s1.pdf-78-ENSG00000138375

Genes (44): ATP5F1A, BATF3, BBLN, C6orf136, CCDC106, CCDC85A, CD276, CIB2, CLDN4, CLPX, CRISPLD2, DCTN4, DDAH1, DENND4B, DMAP1, DPP9, ELP6, EPRS1, GABPB2, GLRB, HOXD8, MARF1, MED15, MEX3A, MIGA2, MOAP1, MRPS16, NAMPT, NDUFC1, NUDT3, PEX3, PLD3, PRMT3, RHOG, SDHB, SECISBP2L, SLC19A3, SMAD7, TBC1D16, TMPRSS3, ZBTB22, ZDHHC16, ZNF408, ZSWIM3
Column: thnov15p9091s1.pdf-79-ENSG00000070882

Genes (47): ADGRA2, AHNAK2, B4GALNT3, BCAR3, CD47, CORO1A, FAM169A, FKBP9, FRMD5, GNAS, GOLGA3, GPR157, KRAS, LGI2, LRP8, LRRC8B, LYRM4, MAPK11, MSH5, NKIRAS1, NSA2, NSUN2, NUSAP1, PDIA5, PEX10, PLCB1, PNPLA8, POR, PRCC, PYCR1, RECQL5, RGL2, RNF187, RPL15, SEC61A1, SMN1, SNCG, SOX7, SPRY1, SS18L1, STOX2, TFIP11, TMEM175, TOM1L2, UBL3, USP11, UTP11
Column: thnov15p9091s1.pdf-80-ENSG00000169851

Genes (46): ADAMTSL4, ALG1, AQP7, CDK1, CIMAP1C, DXO, EAPP, EIF5, GOLGA8A, GOLGA8N, GPATCH8, GPRASP2, IL20RB, ILF2, KCNS3, LENG1, LITAF, MARS2, MINPP1, MIX23, MMAB, MPP1, MXRA7, NCKIPSD, NKAPD1, P2RX6, PAQR3, PCED1B, PHTF2, PLAC1, PMM1, PROSER3, QSOX1, RALGPS2, RGL3, RPL27, SLC35E4, SMNDC1, SPRED1, TBC1D2B, TENT5C, TIPARP, TRIP12, TSLP, ZBTB35, ZNF707
Column: thnov15p9091s1.pdf-81-ENSG00000171700

Genes (45): ARHGAP28, ATXN7L1, BEND3, BUB1B, C2, CCDC40, CNDP2, COA3, COQ8B, CYP2J2, DENR, DHRS11, EPB41L4B, FURIN, FZD8, GABPA, GIPC1, GLUD1, IFT38, INA, KIF26B, LAP3, LMO7, MAP4K2, MIMS2, NOMO1, PACS1, PIM2, PRKDC, RIT1, RNF11, SAMM50, SAT2, SBF2, STK36, SYMPK, TMEFF1, TMEM106C, TNIP1, TPM3, UNC119B, WDR12, YY1, ZNF511, ZNRD2
Column: thnov15p9091s1.pdf-82-ENSG00000169994

Genes (46): AAMDC, BBS12, CALHM5, CCDC88A, CHP1, CIB1, CIITA, COPS3, CPNE7, EIF3G, FAM234B, FZR1, HOXC13, INO80, ITPR1, KAT8, LATS2, LTBP4, MAK, MAP1B, MAP6, MRPL1, MRPL32, MRPL48, MTIF2, NAIP, PDCD7, PEX26, PINK1, PRSS22, RNF208, RORB, RPL26, RPN1, RRN3, SEC13, SRPX2, TBC1D9, TBL1XR1, TMEM266, TMPRSS6, TPRA1, TYW3, VPS8, ZNF142, ZNF688
Column: thnov15p9091s1.pdf-83-ENSG00000155016

Genes (43): ACER2, ATG16L2, ATP2C1, BACH1, BRI3, CLPP, CSNK1A1, DDOST, DDX18, DHX38, DLGAP4, FAM171A1, FNTA, HPS6, HS6ST1, ICA1, IL6, KAT2B, KLHDC7B, KMT2D, MTPAP, NHSL3, NPC2, ORC6, POLR1C, PSD4, PSENEN, RAB35, RAP2A, RTTN, SLC25A25, SLC35A3, SPRED2, SPSB2, SSR2, STIP1, STMN1, SYNJ1, TAB3, TOR2A, UBB, UPRT, UTP18
Column: thnov15p9091s1.pdf-84-ENSG00000100167

Genes (44): ACSL3, ARHGEF26, CADM3, CAMK1, CASKIN2, CHD7, CISD1, CKAP2L, CMKLR2, COPG1, CORO1B, DAB2, EIF3J, EIF4A2, FADS3, FKBP10, FOXQ1, GAR1, GSTA3, HDGFL3, LONP1, MRPL22, MRPS22, NRG1, PDCD11, POPDC3, PTPRB, RITA1, RNF149, RPS26, RRAS, SCRN1, SEMA4B, SIRT2, SLC6A11, SORL1, TAF7L, TFDP2, TFPT, TRIM56, TRIOBP, VAMP1, ZNF48, ZNF718
Column: thnov15p9091s1.pdf-85-ENSG00000147164

Genes (45): AAAS, BAX, CALB2, CITED4, COX5A, DMWD, DYRK1A, ECHDC1, ENOX1, FAM117A, FOXP1, GJC1, GLO1, GPBP1L1, HAUS5, HNF4A, HROB, INSRR, MELTF, MRPL47, MYO1C, NAGLU, NAV1, NDE1, NUP88, P4HA3, PDP2, PLXDC2, PNP, PPP4R3B, PUM1, RBCK1, SLC12A4, SLC66A3, SPDYE2, STK11IP, STPG1, TACSTD2, TCEA3, TMEM200B, TMEM208, TMEM214, TWF2, USP24, ZNF207
Column: thnov15p9091s1.pdf-86-ENSG00000126653

Genes (49): ACSL4, ACTL6A, ATP1A3, B4GALNT1, BCAT1, CCAR1, CDH11, CSTPP1, CWC27, CYP2R1, CYP4V2, ESCO2, FBXL6, FHAD1, FOXO3, GDI2, IFI44, ITGB4, KCNK9, KLHL25, LGALS1, LMNTD1, LRRC8D, MECR, NMNAT1, OCIAD1, PFDN5, PRRG1, QRICH2, RBM12B, RNF227, RRS1, SAP18, SEC24D, SLC16A8, SLC22A23, SLC39A6, SNTB1, SOX2, SYF2, TFEB, TRIM3, TRIML2, TTC39B, TTLL6, TXNRD1, WDR7, ZNF217, ZNF512B
Column: thnov15p9091s1.pdf-87-ENSG00000162702

Genes (47): AMZ1, ARHGAP12, ARL6, ATOX1, CCS, CDH22, DAP, DOLPP1, FAM9B, FKBP15, GALR2, ITM2C, JMJD6, KIRREL1, KMT2C, METTL26, MFF, MKX, NLE1, NTAN1, NUF2, PANX1, POLR2L, RBM15B, RFC2, RNF141, RNF41, RRP8, SGPL1, SHC3, SLC35C1, SLC6A8, SNRPG, SNX18, STAT3, SUPT6H, TIMP4, TMEM100, TUSC1, TYSND1, UBE2H, UBE2L3, UNC45A, UNC5A, UQCRC2, VAV3, ZBTB38
Column: thnov15p9091s1.pdf-88-ENSG00000087111

Genes (42): AKAP10, CACTIN, CYP24A1, DGKQ, DPYSL5, EFNA2, EIF2B2, HPDL, INTS7, LIN7B, LUC7L, MAPK7, MARK1, MRPL46, NAXD, NDUFS2, NKAIN1, NOP58, OSBPL11, PAPLN, PAX2, PCNP, PLCD1, PRICKLE3, PROB1, PSMD11, PSTK, RPS28, SLC38A3, SLC44A3, SNRPD3, STK25, STUM, TBCCD1, TEX2, WASHC2A, YPEL2, ZDHHC3, ZHX2, ZMYND8, ZNF3, ZNF862
Column: thnov15p9091s1.pdf-89-ENSG00000121904

Genes (45): ACACA, AGL, AUNIP, BCL2L13, BORCS5, C3orf70, CENPO, CNOT6, COMMD5, CRTAP, CYS1, DAW1, DEF8, ERP29, FRMD4A, GTF2H2C, HARS1, HLTF, KLHL8, LDOC1, LYPD6, MAPKAPK2, MEOX1, MRPS18C, NME3, PADI3, PCGF6, PDGFB, PHF11, POU3F1, PPIG, RBBP7, RBM28, RIC1, RIC8A, SLC35E2B, SLC39A13, SMARCD2, TAF5L, TCN2, TINF2, TNNI3, ZC3H14, ZNF621, ZNF639
Column: thnov15p9091s1.pdf-90-ENSG00000165304

Genes (44): ABCC2, ABITRAM, ACSL5, ACYP1, ADPRS, ANKLE2, ARAP2, BCL2L12, BTG2, CDK9, CHAF1B, DHX58, DISP3, EML1, EPN1, EXTL1, FJX1, HECTD3, HEXIM2, IGFBP7, NAPSA, PATL1, PHAX, POMT1, PSME4, PTPN14, RCOR2, RFC3, RNF220, RTN2, SLC16A13, SLC37A2, SLC66A1, SMARCC2, SNU13, THUMPD1, TMEM39A, TOMM40, TTLL3, UBE2A, UPF2, WDR24, WDR3, ZCCHC10
Column: thnov15p9091s1.pdf-91-ENSG00000185880

Genes (45): ATG2A, BMP1, CDK17, CERCAM, CUL1, DNAJC13, EFCAB12, ENOSF1, FOXD1, GTF2IRD2, GVQW3, INTS6L, LHX5, LMF2, MAGI2, MCAM, MEAF6, MERTK, MYADM, NCOA7, NDUFA1, NUP62CL, PAAF1, PAQR6, POLR3H, PPIC, PPM1F, PPME1, PSMB2, PYROXD1, RBL1, RIMS2, SERF2, SHPRH, SLC30A4, STK17B, TAFA1, TDRD3, TICRR, TLR2, TRIM36, TRMT5, TTC33, UROD, ZDHHC22
Column: thnov15p9091s1.pdf-92-ENSG00000109881

Genes (50): AASS, ABI2, ANKIB1, ANKRD29, ANO8, ARNT2, CACNB4, CEP57, CLUH, DCTN2, DDX19B, DENND4A, DHRS1, ENPP2, FTSJ1, GNG2, GRK4, HAS3, HEXIM1, ID2, KDM8, LIN9, LMTK1, LY6E, MRPS18A, MSX1, NAE1, NELFA, NR3C2, OLA1, PCM1, PDE1B, PLXNB1, POLR2F, PPP1R3D, PPP4R1, PTTG1, RAB11FIP4, RECQL, REXO1, SELENOO, SH3RF2, SLC41A1, SMS, SYT17, TCEAL1, UBTD1, UQCC1, WTAP, ZNF574
Column: thnov15p9091s1.pdf-93-ENSG00000163472

Genes (44): ADRB1, AIFM2, ARHGAP24, B9D1, BCDIN3D, CBX8, CCDC93, CNST, DDX20, DIRAS1, ELK4, ERVMER34-1, EXO1, FKBP2, FSAF1, GIGYF1, GPHN, H4C9, HAPLN2, LHX1, LRRC42, MAIP1, MRPS24, MTHFS, NEK10, OTUD3, PKIA, PLEKHA1, PTPRH, RABL2B, RCAN1, RHOU, SLC4A1AP, STAG3, STARD3NL, TAX1BP1, THSD1, TIMP3, TMED8, TMEM107, TPCN2, TRIM14, TTC3, ZBTB4
Column: thnov15p9091s1.pdf-94-ENSG00000180901

Genes (39): AKTIP, ATRIP, BPNT2, CAMSAP3, CASKIN1, CBLL1, CD274, CSTF3, EXOSC8, GCAT, GPRIN2, GTPBP4, JPH2, KCTD21, MBNL1, NAP1L2, NCOR1, NOL10, NRBP1, PIAS4, PIGV, PIK3C2B, PLEKHA5, PRDX5, PRR14, RGCC, RHBDF1, SIPA1, SLC16A10, SLC37A3, SORD, STEAP2, STEAP3, TBCB, TMEM268, TNIP3, TSTD2, XDH, ZNF250
Column: thnov15p9091s1.pdf-95-ENSG00000126804

Genes (46): ABCF3, ACAP3, BMERB1, BNIP3L, C1RL, C2orf72, CEP89, CFHR1, CKMT1B, DTD1, DYNLL1, EIF4E3, GOLGA6L9, GPR137B, GRN, H2AC20, HILPDA, HIVEP2, HPS1, IFI27L1, KIF1A, LLGL2, MCPH1, MSH3, OAS2, PGLS, PLD6, PLSCR4, POLR1A, PPP1R9B, PURG, RASGRP3, RGS2, RIN1, RSL24D1, SCN3A, SIRT1, SLC1A2, SLC25A5, SLIRP, SNX24, TIMM23, TMEM169, TPBG, UNC93B1, ZFTA
Column: thnov15p9091s1.pdf-96-ENSG00000106853

Genes (39): ARHGAP44, BRCA2, C1QTNF2, CDHR2, CENPU, CIP2A, DAGLA, DNAH6, DTNA, FOXE1, GINS2, GPR160, GPR173, IQCC, IQCH, KCTD13, KSR2, NINJ1, PIGU, POLR2E, POU3F2, PRPF31, RAB5IF, RBM11, RGMB, SDHAF2, SERTAD4, TARS2, TCEAL4, TDG, TIAL1, TIMM17B, TNRC6B, TTC21B, UQCC4, ZBTB7A, ZMAT2, ZNF609, ZNF774
Column: thnov15p9091s1.pdf-97-ENSG00000196313

Genes (47): ACTR3, ADGRB1, CBX2, CCSAP, CD63, CSTA, CYP46A1, DBNL, DUSP4, FAM131C, FAM193A, FBXL16, GADD45G, GPATCH11, KCNJ5, KDELR1, LEF1, LOC122539214, LRRC8C, MAF1, MANEAL, MCC, MED13L, MGST2, MOB1A, MRC2, MRPS21, NOL7, OLFM1, PAPSS2, PCNA, POLG, PRKCG, PSMC2, RAET1G, RIBC1, RPLP2, RPS17, SERPINB2, SFMBT1, SIRT3, SIVA1, SYNPO, TMEM126A, ZFP1, ZNF10, ZNF211
Column: thnov15p9091s1.pdf-98-ENSG00000274602

Genes (46): AGBL2, AP5B1, ARHGEF12, ASH2L, CDKN2AIP, CFAP97, DPY19L2, EIF4E2, H4C15, HAUS1, HEATR6, HECW1, KIF16B, KIFBP, LONRF1, MICALL1, MLF2, MOSMO, NKX2-5, NUDT16L1, PALB2, PHF20, PLAAT1, PMPCB, PROS1, PRPF40B, RHOBTB2, SETD5, SLC25A13, SLC4A2, SLC8B1, SOX5, SOX8, ST7, TLX3, TMEM171, TMT1A, TRPM2, UAP1, UNC13B, WASHC2C, WNT11, YPEL3, ZC2HC1A, ZCCHC9, ZNF783
Column: thnov15p9091s1.pdf-99-ENSG00000163376

Genes (47): AAGAB, BCL2L1, CCDC184, CCNYL1, CD46, CLCN7, CRTAC1, DTNB, EEPD1, ERMARD, FBXO48, FIBCD1, FOXO3B, GTF3C5, HHIPL1, JADE3, LTB4R, MYZAP, NIPSNAP3A, NPPC, NTS, PABIR3, POLI, PSMG1, QPCTL, RANBP3, RBM6, RELL2, RUNX1, SAMD12, SART3, SCMH1, SENP5, SHQ1, SIAH1, SSH3, STON2, TAF1C, TDP1, TENM1, TMEM14C, TNK1, UBE2J2, VASP, WDR55, ZNF165, ZNF205
Column: thnov15p9091s1.pdf-100-ENSG00000150551

Genes (47): ACO1, ANAPC4, BAIAP2L1, CBLB, CDC20B, DCBLD1, EIF2B5, ERP44, EXOC3, FAM81A, GALE, GCLC, H1-4, HOXB2, HS6ST3, IFT43, MAGI3, MARCKSL1, MED6, NMNAT3, NOC4L, NOL9, PARL, PARP8, PDP1, PIK3C3, PMS2, PNRC1, POP1, PPIH, PPP4C, PRR13, PRTN3, RECQL4, RET, STK38, SUOX, TALDO1, TGIF1, TM2D2, TRIAP1, TRIM6, TRMT2A, UAP1L1, VPS41, ZMAT3, ZNF101
Column: thnov15p9091s1.pdf-101-ENSG00000167930

Genes (37): ADAMTSL5, AIMP1, AK7, BBS2, BNC1, C1orf115, CAMK4, CRIM1, CXCL14, CYP20A1, DDX3X, DNAJC3, DOC2A, DYSF, EP400, FAM135A, FOXRED1, ISG20L2, JMY, LARGE1, LRRC49, MBNL2, MCM10, MED28, PGAP6, PRNP, RAB9A, RHOF, RPL9, SLIT2, SOD1, SVIL, THOC7, TPGS2, TTBK2, VEPH1, VRK2
Column: thnov15p9091s1.pdf-102-ENSG00000233270

Genes (39): ADK, AHI1, CCNG2, CEP350, DNAJC9, DYNLT3, FBL, FOXO4, FUT4, GPATCH3, GUCD1, JADE1, KCNH1, KIAA0753, LAMTOR1, METTL27, MORN3, MUS81, PABIR1, PAX9, PGAM5, PPP1R26, RARA, RBM19, SEC14L6, SMYD3, SNAI3, SNN, TAF1D, TASOR, TBC1D13, TKFC, TMEM121, TNIP2, TRABD2B, TRIM66, TUBG2, WWOX, ZNF830
Column: thnov15p9091s1.pdf-103-ENSG00000185304

Genes (43): BFAR, BOLA2B, BSG, BTN2A2, BTN3A3, C6orf141, DHX8, FKBP4, FKBPL, GLI4, H2AC8, H3C10, KLF5, KLHL12, KNDC1, L3MBTL1, LAMA4, LRCH1, LYPLA2, MAP2K4, MDC1, MEIS1, MFSD6, MTCH1, NCKAP5, PCDHB9, PLEC, PTPDC1, RALBP1, RARRES1, RGS12, SEC61A2, SELENOK, SEPTIN7, SETD1B, SGTA, SHISA2, TEX19, TSLIG3B, UCN2, VTI1B, ZBED5, ZBTB17
Column: thnov15p9091s1.pdf-104-ENSG00000120256

Genes (42): ACTR2, AMMECR1L, BICRAL, CARHSP1, CBR3, CCDC138, CCND1, CHSY1, CLASRP, CUX1, DMRTA1, ERN1, EXOSC3, FARS2, FASTKD2, GRK2, HECA, HEY2, HOOK1, JRKL, KMT2E, LCP1, LIPE, LRP4, MAP3K21, MPC2, MRPL19, NUDT21, NUFIP2, ORMDL3, PCDHB10, PRDX1, REEP3, SIAE, SLC36A2, SMIM29, ST8SIA1, TEX264, THAP7, TMLHE, TUB, TXNDC17
Column: thnov15p9091s1.pdf-105-ENSG00000005302

Genes (39): ALG13, BMS1, BRAP, CMTM3, CNOT9, COQ9, CWC15, CYTH4, DDX49, ETFA, EVPLL, GTF2E1, HAL, HMCES, IL1A, LSM14B, NALF2, NDUFA6, NDUFS7, NKX2-1, PAQR4, PCNX3, PDPR, PITX3, PLAAT3, PLBD1, PLCB2, PNPO, SEC31B, SERPIND1, SH2B2, SLCO2B1, STON1, TMEM191B, TMEM260, UBA2, YEATS4, ZRSR2, ZSWIM6
Column: thnov15p9091s1.pdf-106-ENSG00000116062

Genes (46): AMDHD1, AP3S1, ATP6V1D, ATP8A2, AUTS2, CATSPER1, CDC5L, CYB5R5, DPH5, EMC4, EN2, FKBP8, FZD6, H4C8, HUS1, INPP5E, IRAK3, IRGQ, ITGB3, LCMT2, LSS, MOSPD1, MPP2, MRPL40, NBPF8, NOS1AP, OSTM1, PAX5, PDZD8, PLD1, PPIF, PRKACB, PTHLH, QRSL1, RRP36, SKIL, SMAD4, SMIM10L1, SNX33, SRRM3, TBC1D9B, TLE6, TRIM13, TVP23B, ZFPL1, ZNF44
Column: thnov15p9091s1.pdf-107-ENSG00000148660

Genes (41): ACTR8, ADA, CWF19L2, ERMP1, GDI1, GRIN1, HIGD1A, HUWE1, IDNK, IP6K2, ITSN2, MANSC4, MFN2, MIB2, NAPRT, NIPA1, OSGEP, PPP4R2, PRKAA1, PRRT4, RAD21L1, RFPL4A, RHBDL1, SEPTIN9, SGPP2, SNW1, SOCS6, SPINK2, SRRD, SULT4A1, TESK1, TFPI2, TMEM270, TOMM7, TRMT6, TSPAN7, UBALD2, UBQLN2, UCP2, UQCRQ, WDR70
Column: thnov15p9091s1.pdf-108-ENSG00000136100

Genes (43): ACOT8, ADAM17, ALKBH2, ATAD2, BTNL9, CA11, CCDC3, CDC16, COPS7A, CRTC3, DPYSL4, DROSHA, FGFBP3, FKBP3, FRMD3, H2BC8, HBA1, HOXD10, HTT, LEO1, MACROD2, MED12L, MEGF11, MRPL44, MTMR1, MTREX, NEK9, NFATC3, NLK, PLCB3, PPT2, RASGRP2, SFSWAP, SIGMAR1, SLC35D2, TJAP1, TK2, UBALD1, UPF3A, VEGFC, ZC4H2, ZDHHC9, ZNF540
Column: thnov15p9091s1.pdf-109-ENSG00000108669

Genes (44): A2M, AK9, AKT1, ANKRD34A, ANKRD6, ATF6B, ATP6AP2, CHUK, COPZ1, DISP2, DYRK2, EMC3, GCSAM, GDPD1, GIPC3, H1-0, HADHA, HCFC1R1, HPRT1, IDH1, IFT88, IKBKB, KIF3B, LSR, MFAP3L, NCOA1, NDUFV1, NPEPPS, PHYH, PPP2R5D, PPT1, PRKD1, PTPMT1, PVR, RMI2, SERTAD2, SLC25A11, TMA7, TMEM132E, TRAF6, TRIT1, TWSG1, UTRN, XPO5
Column: thnov15p9091s1.pdf-110-ENSG00000172845

Genes (43): ABRAXAS2, ACOT7, ANKRD28, BCKDK, CCBE1, CELF4, CLPTM1, CNGA1, CWC25, DALRD3, DCAF8L2, DENND11, DNA2, DNAI1, DYNC1LI2, GBX2, GNAI3, KLHL13, MCM2, NID1, NPL, NUBP1, PAX6, PBLD, PDHX, PRXL2B, RAE1, RAP1GDS1, RFX2, RSAD2, SHC2, SLC4A10, TAF9B, THBD, TNFAIP1, TSN, TTF1, TTN, UIMC1, YME1L1, ZDHHC13, ZNF33B, ZNF786
Column: thnov15p9091s1.pdf-111-ENSG00000180806

Genes (45): ABLIM1, ACADS, ACBD7, ADAM11, ANKS1B, APCDD1L, CCDC127, CDC50A, CEP135, CEP55, CTTN, DHRS4L2, DNAH2, EDC4, EEF1AKMT1, EIF1B, FER, FGD6, FXYD5, GMPPB, HACD1, HK2, HOXB6, INTS3, JOSD2, MESD, MMUT, MSANTD4, NDUFAB1, NECAP1, NIPAL1, NYAP1, OST4, PCF11, PDK2, SLC35B1, SMAD3, STAT2, STC1, TSC22D4, VPS26C, WDR75, XKRX, ZC3H8, ZC3HAV1L
Column: thnov15p9091s1.pdf-112-ENSG00000080603

Genes (41): ALG8, ARHGAP10, CAPN15, CEP131, CLCC1, CNKSR2, CNRIP1, COMMD9, CPSF4, CPVL, CSNK2A1, DEPDC1B, ETV2, F2RL2, FOXN4, H2BC4, KAZN, KCNG1, KIF17, KLF9, LPAR2, LPIN1, LSM4, MAPRE2, MARVELD2, MMS19, MRPS28, MRPS9, NAP1L4, NFIL3, NKTR, PRDM13, PSIP1, RAB4B, RBM7, REV1, RPL36AL, SEC24A, THAP11, ZBTB3, ZNF184
Column: thnov15p9091s1.pdf-113-ENSG00000149269

Genes (48): ABCA2, ADGRG1, ARL15, BRIX1, C20orf144, CCDC9, CDH12, CFAP221, COX4I1, COX7B, DRG2, EN1, EPG5, GABRA3, HCFC2, HENMT1, HEXB, KRT19, MARK4, MGMT, MSRB3, NUP160, NUP54, OBSCN, ORAI1, OS9, PCLO, PDGFRB, PPP2CA, PWWP3A, REEP4, RTBDN, SCAMP2, SCRIB, SEC22B, SLC41A3, SPATA13, SPRED3, SPSB4, STARD5, SUCLG1, TMEM51, TMX2, TOR1B, UBE2Q2, USP9X, WDR97, ZNF446
Column: thnov15p9091s1.pdf-114-ENSG00000276023

Genes (45): ABHD8, ACYP2, ARID3B, ARR3, ATP5F1D, CACYBP, CASD1, CFAP43, CTBS, DMTF1, EIF2B4, FLYWCH1, FRMD4B, GADD45A, GCLM, GTF2H3, HEXD, KIAA1755, LTN1, MANF, MAP3K10, MAX, MED18, MRM1, NBEAL2, NECAB3, NRTN, PADI4, PNPLA7, PSMC3IP, PTPN12, RGS4, SLC25A44, SOCS7, SPEG, STX3, TAF8, TEX10, TMEM131L, TMUB1, TRIQK, TRMO, VASH2, ZFHX3, ZNF746
Column: thnov15p9091s1.pdf-115-ENSG00000170379

Genes (40): AIG1, BAZ1B, BOD1, CALM1, CELSR1, COX7A2L, CXADR, DNAH14, EDC3, EXOSC1, FAM78A, FN3K, FUNDC1, GLYR1, GON7, GRHPR, HHAT, HMGB3, KIF3C, LRRC10B, MATN2, MICU1, MYLIP, NIM1K, NPR1, NTN3, OGFRL1, PDGFA, PLCXD1, PLEKHB2, PLXNB3, RABL3, RBL2, SLC25A48, SLC61A1, SSR4, TAPBPL, TRIM31, UMPS, YWHAB
Column: thnov15p9091s1.pdf-116-ENSG00000076864

Genes (47): AFG2A, ASPM, ATP13A1, BTBD8, C19orf81, CACHD1, CCNQ, CDC25A, CHRNB4, DZIP3, EIF4ENIF1, FAM167A, FAM204A, GRK6, HES4, HLA-DPB1, HOMER2, IFT172, IGF2, LRRC32, MACIR, MLH3, MOB3A, MPHOSPH8, NTN4, OXCT1, RNF214, RPS6KA1, RSPO3, RTN3, SBNO2, SDHAF3, SIRPA, SLC35E3, SNAPIN, SPG21, TESK2, TGDS, TMEM138, TMEM47, TMSB10, TVP23C, UBAP1, USP49, ZCCHC17, ZCCHC4, ZNF841
Column: thnov15p9091s1.pdf-117-ENSG00000184669

Genes (43): ANKRD10, ARRB2, BCAP31, CCPG1, COL6A1, COPS5, FOXF2, GALK2, GART, GPR156, GRIP2, HMGXB4, KDM6B, KLK1, LMOD1, LPCAT1, LSM8, MMP9, MRPL36, MRPL57, MTHFSD, MYCBP2, NCAPG2, OSGEPL1, PAN2, PDGFRA, PEX5, PHTF1, PPWD1, RAB3GAP2, S100A14, SIRT5, SPART, SPTSSA, TBC1D3G, TGM1, THEM4, TRIM45, TRIP11, TRMT9B, UGT8, VPS26B, YIPF3
Column: thnov15p9091s1.pdf-118-ENSG00000037241

Genes (43): ARL4A, CDK8, COQ5, DHX35, DLG5, DOK3, EMILIN2, EVA1A, HOXB3, HOXC11, HPS5, INO80E, KDM2A, KLLN, LY6G5C, MGAT4B, MPST, MUTYH, NIPAL2, NUP85, PHOSPHO2, PRKAG2, PTGFRN, RCOR1, RHOQ, RPAP2, S100A8, SCN1A, SDR39U1, SFT2D2, SMPD2, SPAG1, SPIRE2, STXBP4, TBC1D10A, TBC1D14, TKTL1, TNPO3, TRIP10, TSC22D1, TSSK3, UBE2E2, USH1G
Column: thnov15p9091s1.pdf-119-ENSG00000165688

Genes (47): ALDOC, APOC1, ARSI, ATP6V0A1, C6orf62, CALCRL, CAPS2, CCNI2, CDC42BPG, CIART, DCP1A, DECR1, DUT, EIF3F, ERCC6, FBXL18, GAMT, GFPT2, GRPR, HNRNPA0, HSD17B8, KLHDC3, LAPTM4A, METTL18, MPDZ, MRPS5, MSX2, OGG1, ORAI2, PARD6G, PCDHB11, PDE6D, PGM5, PKD1, PLEKHG1, PTBP2, PTPN1, RANBP17, RPAP3, SH3RF1, SIMC1, STK40, THUMPD3, TLE3, TMEM154, UBXN8, VASN
Column: thnov15p9091s1.pdf-120-ENSG00000181513

Genes (40): APBB3, BNC2, BORCS7, C6orf89, CHRNA9, CUTC, CYREN, E2F7, ELOB, FBXO22, HLA-DRA, HSD11B1L, HSF1, IFITM10, IL18BP, IST1, KAT14, KIAA1549L, LRRC20, LRRC4B, MIEF2, MRPL42, MRPS35, NSMCE4A, NXF1, OSBPL1A, PDLIM7, PRR22, RRM2, SERPINF2, SMPD4, SPRY2, SUPT5H, TBC1D15, TLE2, TRPV6, UCKL1, VPS13C, ZFAND1, ZNF687
Column: thnov15p9091s1.pdf-121-ENSG00000241288

Paper: PMC12439337 (part 2 of 2)
